Source: Rummagene, which extracts columns of genes from supplementary tables. Genes are given as human symbols even where the study used another organism, and not in the table's order.

Genes (5): CYP2C19 CYP2C9 CYP2D6 CYP2E1 CYP3A4
Column: ECAM2016-5017135.nxml--Isoenzymes
Caption: The IC50 values for five CYPs in human liver microsomes are presented in **Table 1**  The IC50 values of vinpocetine on the activities of five major CYP isoenzymes in human liver microsomesCYP3A4CYP2C9CYP2C19CYP2D6CYP2E1

Paper: PMC4783567
